Paper: PMC3639075
Source: Rummagene, which extracts columns of genes from supplementary tables. Genes are given as human symbols even where the study used another organism, and not in the table's order.

Column: 1477-5956-11-9.pdf-4-Gene_name
Genes (23): HSPA1B TTN CKM UCHL3 HSPA8 AK1 HSPA1A FLG2 ENO3 FH VAPA AHSG PGK1 PCBP1 PRDX6 LRRC20 ENO1 HSPA1L PITPNA PGM1 STIP1 VCL ANXA7

Column: 1477-5956-11-9.nxml--Gene_name
Caption: A proteome map for porcine exudate derived from 36 **2**  Biological function of the identified protein/fragment spots in porcine exudatePGM1STIP1PCBP1ANXA7CKMTTNPGK1HSPA1BFLG2HSPA8AHSGFHENO3ENO1Mybpc2VAPAAK1UCHL3VCLPITPNALRRC20PRDX6HSPA1AHSPA1LHsp68bip2ALBAHCYDCDGLOD4DDAH2VCPPRDX2PARK7TPIHSPA6CUTA
Genes (34): PITPNA HSPA1B AK1 AHSG VCP PARK7 PGM1 GLOD4 HSPA1A PCBP1 HSPA6 DCD TTN HSPA8 UCHL3 PGK1 ENO3 VCL LRRC20 AHCY PRDX2 TPI1 ENO1 CKM STIP1 HSPA1L CUTA VAPA DDAH2 PRDX6 FLG2 ALB FH ANXA7
